Paper: PMC10028083 (part 2 of 3)
Gene lists read by software from the paper's tables and supplementary files (Rummagene). Names were converted to human gene symbols, whatever the organism studied; row order is not kept.

Column: DataSheet_2.xlsx-S3-Table_S3_Expression_of_10_cuproptosis-related_genes
Caption: microarray in patients with inflammatory bowel disease before and after the first infliximab treatment (**Table S3**)  Click here for additional data file
Genes (11): CDKN2A, DLAT, DLD, FDX1, GLS, ID1, LIAS, LIPT1, MTF1, PDHA1, PDHB

Column: DataSheet_2.xlsx-S6-Table_S6_CuClusterA-CuCusterB_differentially_expressed_genes
Caption: microarray in patients with inflammatory bowel disease before and after the first infliximab treatment (**Table S3**)  Click here for additional data file
Genes (2309): AAAS, AAGAB, AAK1, AAMP, AAR2, ABAT, ABCC5, ABCD3, ABCF3, ABHD14B, ABHD15, ABHD17B, ABHD2, ABI1, ABLIM1, ABO, ABRAXAS2, ACADSB, ACAT2, ACKR1, ACOT4, ACOT9, ACOX2, ACP2, ACSM3, ACTL6A, ACTR2, ACTR3B, ACYP1, ADA2, ADAM10, ADAM9, ADAMTS5, ADAMTSL4, ADAT2, ADCY3, ADCY6, ADGRL4, ADH1C, ADIPOR2, ADIRF, ADNP, ADO, ADPRS, ADSL, AFAP1L2, AFDN, AFF1, AFF4, AFG2B, AGPAT5, AGT, AHNAK, AHSA1, AIF1L, AIMP1, AIRIM, AKAP11, AKAP7, AKIRIN2, AKR1B1, AKR1B10, AKR1C3, AKT1S1, ALDH1A3, ALDH7A1, ALG14, ALG6, ALG8, ALG9, ALKBH2, ALKBH3, ALPL, ALS2, ALYREF, AMFR, AMIGO1, AMIGO2, AMMECR1L, AMN1, AMPD1, ANAPC4, ANAPC7, ANKLE1, ANKMY2, ANKRD10, ANKRD22, ANKRD27, ANKRD40CL, ANKRD44, ANKRD46, ANKRD49, ANXA13, ANXA6, AOAH, AP1AR, AP3M2, APAF1, APBA1, APBB3, APCDD1, APH1B, APLNR, APOBEC3D, APOE, APOLD1, APOO, ARCN1, AREG, ARF6, ARFGAP2, ARFIP2, ARHGAP1, ARHGAP15, ARHGAP19, ARHGAP21, ARHGAP39, ARHGAP42, ARHGDIA, ARHGEF11, ARHGEF3, ARHGEF9, ARID1A, ARID5B, ARL16, ARL2BP, ARL5B, ARL6, ARMCX1, ARPC4, ARPC5, ARRDC4, ART3, ASAP3, ASB1, ASB9, ASF1B, ASH2L, ASNSD1, ASPA, ASPRV1, ATF7, ATF7IP2, ATG14, ATIC, ATOH1, ATP10D, ATP13A3, ATP2A3, ATP6V0A1, ATP6V1B2, ATP6V1E2, ATP7B, ATP8B2, ATP8B4, ATPAF1, ATR, ATXN10, ATXN7, ATXN7L3, ATXN7L3B, AUH, AXIN2, AZGP1, B3GALT1, B3GALT5, B3GLCT, B4GALT1, BABAM2, BACH1, BAG5, BAX, BBS10, BBS2, BCCIP, BCL11A, BCL2L1, BCL2L11, BCL3, BCL6, BCL9L, BCLAF3, BCO1, BCS1L, BDH2, BEND3, BEST2, BET1, BHLHE40, BIN1, BLCAP, BLM, BLMH, BLOC1S2, BLOC1S6, BLTP1, BLTP3B, BMI1, BMPR2, BMS1, BNIP1, BOD1, BORA, BPGM, BPIFB4, BRD10, BRD9, BRF2, BRIX1, BRMS1L, BSG, BST1, BST2, BTAF1, BTBD1, BTBD10, BTBD3, BTG2, BTK, BTN3A2, BTN3A3, BYSL, C12orf43, C14orf93, C16orf54, C17orf58, C1orf198, C1orf210, C1orf52, C2CD4A, C2orf42, C2orf68, C2orf69, C3orf52, C3orf70, C4BPB, C4orf36, C4orf46, C5orf15, C5orf24, C5orf34, C6orf62, C7, C8orf58, C9orf152, CA2, CA5B, CAAP1, CABLES2, CACFD1, CACHD1, CADPS2, CALHM6, CAMSAP3, CAND1, CAPG, CAPN7, CAPN8, CAPN9, CARD6, CARD8, CARM1, CASC3, CASP10, CASP2, CASP8, CBLN2, CBR4, CBX5, CCDC117, CCDC121, CCDC124, CCDC137, CCDC142, CCDC152, CCDC25, CCDC28A, CCDC39, CCDC51, CCDC77, CCDC9B, CCL13, CCL18, CCL8, CCNB1, CCNB1IP1, CCND2, CCNH, CCNJL, CCNK, CCNL1, CCNO, CCNT1, CCPG1, CCR6, CCRL2, CCT3, CCT4, CCT5, CCT6A, CD163, CD163L1, CD180, CD22, CD302, CD33, CD36, CD44, CD46, CD69, CD86, CD8A, CDA, CDC23, CDC7, CDCA3, CDCA4, CDCA7, CDCA7L, CDCA8, CDCP1, CDH1, CDHR1, CDHR5, CDK20, CDK5RAP1, CDK8, CDK9, CDKN3, CDRT4, CDV3, CEACAM7, CELSR3, CENPC, CENPO, CENPU, CENPW, CEP44, CEP55, CEP76, CEP83, CES1, CFAP263, CFAP36, CFH, CGAS, CH25H, CHCHD3, CHDH, CHEK2, CHIC2, CHMP1A, CHN1, CHP2, CHPF, CHRAC1, CHRNE, CHST15, CHUK, CIAO1, CIAPIN1, CIITA, CILP, CIMIP2A, CIPC, CITED2, CKAP2L, CKS2, CLASP1, CLC, CLCA1, CLDN20, CLDN23, CLDN3, CLDN4, CLDN8, CLEC1A, CLEC2B, CLHC1, CLK1, CLK2, CLNS1A, CLOCK, CLRN3, CMA1, CMC4, CMSS1, CMTR1, CMTR2, CNN3, CNOT10, CNOT6, CNOT6L, CNRIP1, CNST, CNTN3, COA5, COG2, COG3, COG7, COL15A1, COL17A1, COL3A1, COL5A2, COL5A3, COL6A1, COL6A3, COLEC12, COMMD8, COMMD9, COPS2, COPS3, COPS6, COPS7A, COQ10A, COQ2, COQ3, COQ5, COTL1, COX16, COX7A2L, CPEB2, CPEB4, CPNE5, CPNE8, CPOX, CPSF1, CPSF3, CPSF7, CPVL, CREB1, CREB3L1, CREB3L4, CREBL2, CREG1, CRNKL1, CRTAM, CRY1, CRYL1, CRYZ, CSAD, CSK, CSNK2A1, CSTF2T, CTNNAL1, CTNNB1, CTNNBL1, CTPS1, CTPS2, CTR9, CTSG, CTSK, CTSW, CUEDC2, CUTC, CUZD1, CWC15, CWH43, CXADR, CXCL10, CXCL12, CXCL5, CXCL8, CXCL9, CXCR4, CYB561D1, CYB5R1, CYB5R2, CYB5R3, CYBB, CYP1A2, CYP27B1, CYP2J2, CYP2R1, CYP2S1, CYP4A22, CYP51A1, CYP7B1, CYRIB, CYYR1, DACT1, DAP3, DBF4, DBR1, DCAF12, DCAKD, DCK, DCLRE1A, DCP1A, DCUN1D3, DDAH1, DDB1, DDB2, DDI2, DDX17, DDX20, DDX23, DDX47, DDX5, DDX55, DEFA5, DEFA6, DEMA1, DENND2B, DENND4B, DENND5A, DENND5B, DEPDC1B, DEPDC7, DERA, DERL2, DERL3, DESI1, DFFB, DHCR24, DHRS7B, DHTKD1, DHX33, DIABLO, DIS3L, DLD, DLG1, DLGAP4, DLGAP5, DLST, DMXL2, DNAJA3, DNAJB4, DNAJB6, DNAJC12, DNAJC25, DNAJC27, DNAJC3, DNAJC5B, DNAL1, DNAL4, DNASE1L1, DNM2, DNTTIP2, DOLPP1, DPAGT1, DPCD, DPH2, DPH5, DPM2, DPM3, DPP8, DQX1, DRAM1, DROSHA, DSC2, DSG2, DSN1, DST, DUOX2, DUOXA2, DUS4L, DUSP11, DUSP22, DUSP28, DUSP3, DUSP5, DYNC1H1, DYNC2LI1, DYNLL2, DYNLT3, DYRK1A, DYRK4, E2F3, E2F6, EAPP, EARS2, EBNA1BP2, ECE1, ECI2, ECSCR, EDEM1, EDEM3, EDN3, EED, EEF1AKMT1, EEIG1, EFCAB14, EFCAB7, EFHC1, EFNA2, EGF, EGFL6, EGFR, EGR1, EHF, EHMT1, EI24, EIF2AK2, EIF2B3, EIF2B4, EIF3D, EIF3I, EIF4A3, EIF5A, EIPR1, ELAC1, ELAC2, ELF4, ELL2, ELMOD3, ELOF1, ELOVL7, EMB, EMC2, EMCN, EMILIN3, EML4, ENGASE, ENKD1, ENO2, ENPP2, ENPP3, ENPP5, EOGT, EOMES, EPAS1, EPB41, EPB41L2, EPHX1, EPHX2, EPM2AIP1, EPS8L2, EPSTI1, ERAL1, ERBB2, ERCC3, ERI3, ERMARD, ESRP2, ETAA1, ETF1, ETFRF1, ETNK1, ETV5, EXO1, EXO5, EXOC3, EXOC5, EXOSC7, EXOSC9, EXTL2, EYS, EZH2, EZR, F13A1, F2RL1, FA2H, FAIM, FAM110C, FAM120A, FAM120B, FAM131A, FAM161B, FAM162A, FAM168A, FAM168B, FAM171A1, FAM174B, FAM204A, FAM217B, FAM219B, FAM221A, FANCE, FANCF, FANCG, FANCL, FANK1, FASTKD1, FASTKD2, FASTKD5, FBXL4, FBXO16, FBXO22, FBXO25, FBXO33, FBXO6, FBXW11, FCER1G, FCGR1A, FCGR2C, FCMR, FDCSP, FEM1B, FEM1C, FEN1, FGD4, FGD6, FGF13, FGFBP1, FGFRL1, FGR, FHDC1, FHIP1B, FIG4, FIGNL1, FKBP10, FKBP1A, FKBP8, FKBP9, FKTN, FLVCR1, FMN1, FMOD, FNBP1L, FNDC1, FNDC3A, FNIP1, FOCAD, FOLR1, FOSL1, FOSL2, FOXF2, FOXK1, FOXM1, FOXO4, FOXRED2, FPGS, FRA10AC1, FRG1, FRMD6, FRZB, FSAF1, FSTL1, FTO, FUBP3, FUCA1, FUNDC1, FURIN, FUT1, FUT2, FUT8, FYB1, FYTTD1, G3BP1, G3BP2, GAL3ST4, GALM, GAR1, GARRE1, GATB, GBA3, GBE1, GBF1, GCA, GCDH, GCG, GCNT4, GEMIN8, GET1, GFI1, GGCX, GGH, GGTA1, GHR, GID8, GIMAP2, GIMAP4, GIMAP5, GIMAP6, GINS1, GINS3, GIPC2, GIPR, GK, GK3, GLA, GLCE, GLMN, GLO1, GLT8D1, GLT8D2, GLTP, GLYR1, GM2A, GMCL1, GMEB2, GMNN, GMPR2, GNA11, GNA13, GNAL, GNAT2, GNAZ, GNE, GNG12, GNL2, GNL3L, GNLY, GNPAT, GNPDA1, GOLIM4, GOLPH3L, GOT1, GOT2, GPATCH2, GPBP1, GPC4, GPD1L, GPN1, GPN3, GPNMB, GPR137B, GPR160, GPR171, GPR174, GPR65, GPR75, GPRASP1, GPRASP2, GPRIN3, GPX3, GPX7, GPX8, GRAMD1C, GRAMD2A, GRAMD2B, GRB14, GSAP, GSKIP, GSN, GSPT2, GSR, GSTA1, GSTA4, GSTZ1, GTF2B, GTF2E1, GTF2H2, GTF2H4, GTF2I, GTPBP2, GUCD1, GYG1, GYG2, GZMA, GZMB, GZMH, GZMK, H1-3, H1-4, H1-5, H2AC11, H2AC13, H2AC14, H2AC16, H2AC18, H2AC4, H2AC6, H2AC8, H2BC12L, H2BC13, H2BC14, H2BC15, H2BC17, H2BC21, H2BC3, H2BC5, H3C1, H3C10, H3C11, H3C2, H3C7, H3C8, H4C11, H4C13, H4C2, H4C4, H4C5, H4C8, HACD4, HACE1, HACL1, HADH, HAPLN1, HAPLN3, HARS1, HARS2, HAUS1, HAUS4, HAVCR1, HCFC2, HCLS1, HCN3, HDAC3, HDC, HDDC2, HDHD2, HDHD5, HEATR5A, HEATR5B, HECTD1, HEG1, HENMT1, HEPACAM2, HERC5, HGS, HHLA2, HID1, HIKESHI, HIPK1, HIPK3, HJURP, HMBS, HMCES, HMG20A, HMGA1, HMGCS2, HMGN3, HMGXB4, HMMR, HNF4A, HNF4G, HNRNPA1, HNRNPH1, HNRNPK, HNRNPL, HNRNPU, HNRNPUL2, HOXA9, HOXB6, HOXB7, HOXC4, HOXD8, HPGDS, HS2ST1, HSD11B1, HSD17B10, HSDL1, HSF1, HSPA14, HTATSF1, HTR2B, HTRA1, HTRA2, HYLS1, ICAM1, ICAM2, ICE1, ICMT, IDH2, IDH3B, IDI2, IFI35, IFI44, IFI6, IFIT5, IFNK, IFRD2, IFT172, IFT27, IFT46, IFT74, IFT80, IFT88, IFTAP, IGDCC4, IGFBP2, IGFBP5, IKZF2, IKZF3, IL12RB1, IL17RB, IL18R1, IL1RN, IL26, IL6ST, ILRUN, INF2, INMT, INO80D, INPP1, INTS1, INTS10, INTS13, INTS2, INTS6L, INTS8, IPMK, IPO5, IRAK4, IRF2BPL, IRF8, ISOC1, ISX, ITCH, ITGA4, ITGA6, ITGB1, ITGB3BP, ITGB4, ITGB6, ITK, ITLN1, ITM2A, JADE3, JAGN1, JAML, JARID2, JUND, KANK3, KANSL1, KANSL2, KAT2B, KAT5, KBTBD11, KBTBD12, KBTBD3, KBTBD6, KBTBD8, KCNE3, KCNH8, KCNJ2, KCNK5, KCNRG, KCNS3, KCTD14, KCTD3, KDELR1, KDM1B, KDM2B, KIAA0232, KIAA0753, KIAA1217, KIAA1958, KIF11, KIF15, KIF16B, KIF18B, KIF2C, KIF4A, KIFAP3, KLF3, KLHDC2, KLHL11, KLHL2, KLHL24, KLHL7, KLK1, KLK10, KLK12, KLRB1, KMO, KMT2C, KMT5B, KNSTRN, KNTC1, KRABD4, KRTCAP3, KYAT3, L3MBTL3, L3MBTL4, LAMP2, LAMP3, LAMTOR3, LARP4B, LARS2, LATS1, LBR, LCLAT1, LCMT1, LDB2, LDHAL6B, LDLR, LDLRAD3, LEFTY1, LEMD3, LETMD1, LHFPL2, LHFPL6, LIMCH1, LIMD1, LIPT1, LMAN1, LMAN2L, LMBR1L, LMNB1, LMO7, LMTK2, LNP1, LONRF3, LPCAT1, LPIN3, LPP, LPXN, LRBA, LRIF1, LRP11, LRPPRC, LRRC31, LRRC69, LRRCC1, LRRK2, LSG1, LSM1, LSM5, LTA4H, LTBR, LUC7L2, LY86, LY96, LYPD5, LYPD6B, LYRM1, LYRM4, LYSET, LYZ, MACIR, MAGEH1, MAGOH, MAK16, MAMDC2, MANBA, MANEA, MANEAL, MANF, MAP1LC3A, MAP2K2, MAP3K2, MAP3K4, MAPK14, MARF1, MARK2, MAT2B, MATN2, MAX, MB, MB21D2, MBIP, MBNL1, MBNL2, MBOAT1, MBOAT2, MCCC1, MCEE, MCL1, MCM2, MCM7, MCRS1, MDH1, MDK, MDM2, MECR, MED11, MED13, MED17, MED30, MED4, MED6, MEFV, MEIS2, MEST, MET, METTL1, METTL13, METTL23, METTL25, METTL2B, METTL4, MFSD1, MGAT1, MGAT4B, MGAT5, MGMT, MICA, MICAL2, MICB, MICU1, MID1, MID1IP1, MIEF2, MIER3, MINPP1, MIPEP, MIS12, MISO1, MKKS, MLH1, MLKL, MLLT10, MLLT11, MLXIP, MMGT1, MMP1, MMP19, MNAT1, MNS1, MOAP1, MOB1A, MOB1B, MOB3A, MOCOS, MOGS, MORC4, MPHOSPH10, MPV17L, MRAP2, MRFAP1L1, MRPL1, MRPL10, MRPL15, MRPL16, MRPL22, MRPL27, MRPL32, MRPL35, MRPL42, MRPL45, MRPL46, MRPL48, MRPL49, MRPS10, MRPS18B, MRPS27, MRPS28, MRPS35, MRPS7, MRPS9, MRTFA, MS4A12, MS4A4A, MS4A6A, MS4A8, MSI2, MSL2, MSS51, MSTO1, MTARC1, MTCH2, MTERF2, MTERF3, MTHFD2, MTHFS, MTMR4, MTMR6, MTPN, MTR, MTRES1, MTRF1, MTRR, MTSS1, MTX2, MUC12, MUC17, MUC2, MUC3A, MUC4, MUC5B, MXD1, MYADM, MYBL1, MYC, MYH15, MYO18A, MYO1A, MYO5C, MYO7B, NAA25, NAA30, NAB1, NABP1, NABP2, NACA, NAE1, NANP, NAP1L2, NAP1L3, NAP1L5, NAPB, NARS1, NARS2, NBPF1, NBPF8, NCAPG2, NCAPH, NCBP3, NCKAP1, NCKAP5, NCOA2, NCOA3, NCOR2, NDC1, NDC80, NDNF, NDUFA3, NDUFAF1, NDUFAF4, NDUFAF7, NDUFB4, NDUFB8, NDUFS1, NECAP1, NEDD4L, NEIL2, NEIL3, NEK7, NEK9, NELFCD, NEO1, NEURL1B, NF1, NFE2L2, NFIC, NFU1, NFXL1, NHEJ1, NHLRC2, NICN1, NICOL1, NIF3L1, NINJ2, NIP7, NIPAL1, NIPAL2, NIPSNAP2, NIPSNAP3A, NKX3-2, NLRP7, NME9, NMT2, NMU, NOB1, NOC3L, NOL11, NOL8, NOP14, NOP58, NOSTRIN, NOTCH1, NPIPB3, NPM3, NPR2, NPY1R, NQO1, NR1H3, NR3C2, NRARP, NRBP1, NRN1, NSL1, NSMCE1, NSUN2, NT5DC1, NTAQ1, NTPCR, NUCB2, NUDCD1, NUDT15, NUDT2, NUDT4, NUDT5, NUDT9, NUF2, NUP107, NUP188, NUP35, NUP37, NUP43, NUP85, NXPE1, NXPE4, OARD1, OASL, OAZ2, OCIAD2, OGA, OIP5, OLFML1, OLFML2A, OLFML3, OMA1, OPA1, OPN3, OPTN, OR2A4, ORAI3, ORC1, ORC2, ORC4, OSBPL11, OSGIN2, OSR1, OTUD4, OTUD6B, OVOL2, OXSM, OXSR1, P2RY1, P2RY13, P2RY14, P2RY8, P4HA1, P4HB, PACS1, PAIP1, PAIP2B, PALB2, PALD1, PAMR1, PAN2, PAQR7, PARD6B, PARG, PARL, PARN, PARP16, PARP2, PARP8, PATL1, PBK, PCCB, PCDHB14, PCDHGA1, PCDHGA10, PCGF5, PCID2, PCK1, PCNX3, PCSK1, PCTP, PCYOX1L, PDE3A, PDE4D, PDIK1L, PDSS2, PET117, PEX11B, PFAS, PFDN1, PFDN6, PFKM, PFN2, PGAP3, PGBD3, PGM1, PGRMC2, PHC1, PHF12, PHF13, PHF7, PHLDA2, PHLPP1, PHLPP2, PIAS3, PICALM, PIGA, PIGF, PIGN, PIGP, PIGR, PIGT, PIGU, PIH1D1, PIK3C2A, PIK3CB, PIP4K2C, PIP5K1A, PIR, PISD, PIWIL4, PJA2, PKP2, PLA1A, PLBD1, PLCD3, PLD6, PLEC, PLEKHA2, PLEKHF2, PLEKHG5, PLEKHJ1, PLK2, PLPPR3, PLRG1, PLS3, PLSCR1, PLXNB1, PLXNB2, PMP22, PMPCA, PNMA1, PNPLA2, PNPLA4, PNRC1, POC5, PODXL, POGLUT1, POLA1, POLB, POLE2, POLI, POLR1C, POLR2A, POLR2D, POLR2G, POLR3D, POM121, POMK, PON3, POP1, POP5, POT1, POU2AF1, PPCDC, PPIE, PPIL1, PPIL3, PPIP5K1, PPP1R10, PPP1R12B, PPP1R36, PPP1R8, PPP3CB, PPP4R3A, PPP6R1, PPY, PRADC1, PRB1, PRC1, PRCP, PRDM1, PRDM4, PRDX3, PRICKLE2, PRICKLE3, PRIMA1, PRIMPOL, PRKAB1, PRKACA, PRKAG1, PRKAR2B, PRKRA, PRMT3, PRMT5, PRMT9, PROCR, PROM1, PRORP, PROS1, PROSER3, PRPSAP2, PRR11, PRR14, PRR15, PRR15L, PRRG1, PRRT2, PRSS12, PRSS16, PRTFDC1, PRUNE1, PSD4, PSMA1, PSMA2, PSMA3, PSMB1, PSMB8, PSMC3, PSMC6, PSMD13, PSMD14, PSME3IP1, PSMF1, PSMG2, PSRC1, PSTPIP2, PTBP3, PTDSS1, PTGDR, PTGER2, PTPN11, PTPN12, PTPN18, PTPN3, PTPRJ, PTPRK, PUS3, PUS7, PXK, PXN, PYGL, PYY, QNG1, QRICH1, R3HDM4, RAB12, RAB1B, RAB2B, RAB38, RAB5A, RAB6A, RAC1, RACK1, RAD51, RAD51AP1, RAD51C, RAI14, RANBP9, RAP2A, RAPGEFL1, RARA, RARS1, RASA2, RASD2, RASL11A, RASSF2, RAVER1, RB1, RBFOX2, RBM23, RBM24, RBM3, RBM39, RBM47, RBM6, RBMXL1, RBPJ, RCOR3, REG1A, REG1B, REG3A, REG4, RERE, RETNLB, RETREG2, RETREG3, RFC2, RFC4, RFFL, RFT1, RFX5, RFX6, RGL1, RGS1, RGS10, RGS18, RHEX, RHNO1, RHOA, RHOBTB1, RIDA, RINT1, RIOK1, RIOK2, RIOX1, RIPK2, RIPOR1, RIT1, RLF, RMI1, RNASE6, RNASEH2A, RNF121, RNF128, RNF145, RNF152, RNF168, RNF20, RNF220, RNF38, RPA2, RPL23, RPL7L1, RPP25L, RPP40, RPS6KA1, RPS6KC1, RPUSD2, RRAGD, RRM2B, RRN3, RRP15, RRS1, RSAD1, RSPH1, RTL6, RTN1, RTN4IP1, RTRAF, RUNX1, RUVBL1, RWDD2B, RWDD3, RWDD4, RXRB, S100A4, S100A9, SACK1B, SACM1L, SACS, SALL1, SAMD13, SAMTOR, SASS6, SAT2, SATB2, SAXO6, SCAF8, SCAMP2, SCARA5, SCARB2, SCCPDH, SCD, SCFD2, SCG5, SCGB2A1, SCHIP1, SCML1, SCN3A, SCNN1A, SCO1, SCRN1, SDC4, SDHAF2, SDK1, SDR16C5, SDR42E1, SEC23IP, SEC31B, SEC62, SELENBP1, SELENOK, SELENOP, SELP, SEMA4B, SEMA4D, SENP5, SEPHS1, SEPHS2, SERPINB3, SERPINB7, SERPINE2, SERPINH1, SERPINI1, SERTAD4, SESN3, SETBP1, SETD1A, SF3B4, SFT2D2, SFXN2, SFXN3, SGK2, SGK3, SGO2, SGPP2, SH2B3, SH3BGRL2, SH3BGRL3, SH3BP5L, SH3D19, SHLD2, SHMT2, SHQ1, SHROOM1, SIAE, SIDT1, SIGLEC1, SIMC1, SKA1, SKA3, SKIC8, SKIL, SLAIN2, SLBP, SLC12A6, SLC16A14, SLC18B1, SLC19A2, SLC1A4, SLC20A1, SLC22A4, SLC22A5, SLC24A3, SLC24A5, SLC25A12, SLC25A14, SLC25A17, SLC25A20, SLC25A25, SLC25A26, SLC25A28, SLC25A32, SLC25A33, SLC25A34, SLC25A38, SLC25A43, SLC26A11, SLC2A10, SLC30A4, SLC31A1, SLC31A2, SLC35A1, SLC35A5, SLC35B1, SLC35B3, SLC35B4, SLC35D2, SLC35D4, SLC35E3, SLC35F1, SLC35F2, SLC35G2, SLC36A1, SLC36A4, SLC38A6, SLC38A9, SLC39A10, SLC39A11, SLC41A1, SLC44A3, SLC44A4, SLC47A1, SLC61A1, SLC6A8, SLC6A9, SLC7A5, SLC7A7, SLC9A2, SLC9A3, SLC9A6, SLC9B2, SLFN13, SLFN5, SLIRP, SLTM, SMAD3, SMARCAD1, SMARCAL1, SMARCD2, SMCO1, SMG7, SMG8, SMIM20, SMIM24, SMYD3, SNAP23, SNUPN, SNX10, SNX11, SNX12, SNX30, SOAT1, SOCS3, SOD2, SOD3, SORBS2, SOS2, SOSTDC1, SP1, SP2, SP6, SPAG5, SPARC, SPARCL1, SPATA6, SPATA7, SPDL1, SPDYE1, SPECC1L, SPHK2, SPIN4, SPMIP4, SPN, SPR, SPRR1B, SPRR2B, SPRR3, SPRY1, SPRY4, SPTBN1, SPTLC1, SRA1, SRBD1, SRC, SRCAP, SRD5A1, SRI, SRP54, SRP68, SRPX, SRR, SRRD, SRRM2, SRXN1, SS18L1, SSX2IP, ST3GAL5, ST6GAL1, ST6GALNAC1, ST6GALNAC3, ST6GALNAC4, STAMBP, STARD3NL, STARD7, STAT3, STAT4, STEAP1, STIL, STK17B, STK36, STK38L, STMN2, STOML2, STON2, STRADB, STT3B, STX16, STX5, STYX, STYXL1, SUCLA2, SUCLG1, SUCO, SULF1, SULF2, SUMF1, SUOX, SUPV3L1, SVIL, SWI5, SYBU, SYNE2, SYNE4, SYNM, SYP, SYT11, TAF13, TAF5, TAF5L, TAF7, TAF9B, TALDO1, TANK, TAOK1, TAPBP, TARBP1, TARDBP, TARS3, TAS2R45, TBC1D15, TBC1D23, TBC1D4, TBCCD1, TBCK, TBPL1, TBX21, TC2N, TCEAL7, TCEAL8, TCEAL9, TCF12, TCF19, TCF21, TCF7, TCP11L1, TCP11L2, TEAD1, TENT4A, TET2, TEX11, TEX30, TFB1M, TFE3, TFG, TFIP11, TGDS, TGFBI, TGIF2, TGM2, THAP1, THAP10, THAP12, THBD, THBS1, THBS2, THG1L, THUMPD1, THUMPD2, THYN1, TIAM2, TIGAR, TIGD2, TIMM10B, TIMM22, TIMM9, TINAG, TIPE2, TIPIN, TJAP1, TK2, TLE2, TLE5, TLK1, TLR1, TLR7, TM2D2, TM2D3, TM4SF5, TM7SF3, TM9SF1, TMED2, TMED6, TMEM100, TMEM101, TMEM106B, TMEM116, TMEM117, TMEM120A, TMEM126A, TMEM139, TMEM150C, TMEM178A, TMEM179B, TMEM183A, TMEM186, TMEM200A, TMEM201, TMEM203, TMEM208, TMEM212, TMEM216, TMEM218, TMEM255B, TMEM259, TMEM263, TMEM45A, TMEM60, TMEM68, TMEM69, TMEM79, TMEM98, TMT1B, TMX1, TMX2, TNFAIP8, TNFRSF11A, TNFRSF17, TNFSF15, TNFSF4, TNIP3, TNKS2, TOB1, TOGARAM1, TOMM22, TOMM40L, TOR1AIP2, TOR3A, TOX, TP53BP2, TP53INP1, TP53RK, TPPP3, TPRKB, TPST1, TRAPPC4, TRAT1, TREML1, TRIL, TRIM24, TRIM27, TRIM35, TRIM40, TRIM44, TRIM52, TRIM68, TRIP13, TRIT1, TRMT10C, TRMT61B, TRPA1, TRPV1, TRRAP, TSC22D2, TSEN2, TSPAN5, TSPYL4, TSPYL5, TTC13, TTC19, TTC7B, TTC8, TTK, TTLL12, TTLL6, TTPA, TUBAL3, TUBGCP4, TUBGCP5, TUFT1, TVP23B, TWF1, TXNDC16, TXNDC9, TYSND1, TYW2, U2SURP, UAP1, UAP1L1, UBAC1, UBAC2, UBAP1, UBAP2, UBE2E2, UBE2E3, UBE2F, UBE2Q2, UBE2V2, UBE4A, UBLCP1, UBR7, UBTD2, UBXN2A, UBXN8, UCK2, UFSP2, UGP2, UHMK1, UHRF2, UIMC1, UMPS, UNC13B, UNG, UPF3B, UPRT, UQCC6, UQCRFS1, URB2, USF3, USP10, USP18, USP3, USP37, USP39, USP40, USP5, UTP14C, UTRN, UTS2R, UXS1, VAMP3, VANGL2, VASP, VAT1, VAT1L, VBP1, VCAM1, VCF1, VEGFA, VMP1, VOPP1, VPS41, VSIG10L, VSIG4, WASF2, WASHC5, WASL, WDCP, WDHD1, WDR3, WDR43, WDR44, WDR47, WDR53, WDR70, WDR73, WDR76, WHAMM, WRN, WSB1, WWP2, XK, XPO1, XPOT, XRCC2, YBX2, YIPF1, YTHDF3, YWHAZ, ZBED11, ZBED6, ZBED8, ZBTB2, ZBTB21, ZBTB25, ZBTB39, ZBTB49, ZBTB8A, ZC3HC1, ZCCHC18, ZCCHC3, ZCCHC8, ZDHHC20, ZDHHC23, ZDHHC4, ZDHHC7, ZER1, ZFAND1, ZFAND5, ZFP3, ZFP36, ZFP36L1, ZFP36L2, ZFP69, ZFPM2, ZFR, ZFYVE19, ZG16, ZKSCAN4, ZKSCAN8, ZMPSTE24, ZMYM4, ZMYND12, ZMYND19, ZNF112, ZNF133, ZNF14, ZNF143, ZNF146, ZNF165, ZNF18, ZNF182, ZNF184, ZNF189, ZNF200, ZNF202, ZNF211, ZNF212, ZNF222, ZNF23, ZNF232, ZNF239, ZNF251, ZNF260, ZNF266, ZNF268, ZNF284, ZNF292, ZNF302, ZNF311, ZNF32, ZNF322, ZNF367, ZNF415, ZNF436, ZNF443, ZNF45, ZNF460, ZNF468, ZNF480, ZNF484, ZNF492, ZNF516, ZNF521, ZNF528, ZNF529, ZNF549, ZNF559, ZNF561, ZNF57, ZNF573, ZNF587, ZNF597, ZNF605, ZNF623, ZNF630, ZNF644, ZNF655, ZNF662, ZNF665, ZNF670, ZNF691, ZNF695, ZNF700, ZNF701, ZNF703, ZNF736, ZNF738, ZNF75A, ZNF764, ZNF776, ZNF782, ZNF808, ZNF816, ZNF823, ZNF83, ZNF836, ZNF84, ZNF862, ZNG1B, ZNHIT3, ZNHIT6, ZNRF3, ZPR1, ZSCAN16, ZSCAN2, ZSCAN21, ZSCAN22, ZSCAN31, ZSCAN5A, ZSWIM5, ZW10, ZWINT, ZXDA
